Source: Rummagene, which extracts columns of genes from supplementary tables. Genes are given as human symbols even where the study used another organism, and not in the table's order.

Genes (353): SLC39A14, CDCA3, KLF2, SLC1A5, ACSL3, ATF2, GABARAPL2, CHMP6, MLLT1, BMAL1, TNFAIP3, NF2, HILPDA, NNMT, TFAP2C, CAMKK2, SLC2A6, NCOA4, SRSF9, FGF21, PANX2, PPARA, JUN, NR1D2, CYB5R1, SRXN1, PHKG2, YWHAE, SUV39H1, GPX4, PRDX6, PEX3, TMSB4X, STMN1, PEX6, ZEB1, CBR1, AGPAT3, SLC1A4, DPP4, SLC2A3, KDM3B, CHP1, UBC, CIRBP, SREBF1, PDK4, MAPK14, AMN, STAT3, MIB1, TIMP1, HRAS, KIF20A, CCDC6, TRIB3, PRDX1, ABCC5, LIFR, PML, EGR1, AHCY, ELOVL5, SRC, ACSL4, AQP5, SLC2A8, RB1, EIF2AK4, TXNIP, IDH2, GPT2, NCF2, SNCA, ACVR1B, PIEZO1, NGB, FBXW7, DHODH, DCAF7, PTEN, HIF1A, CISD1, ALOX5, VDAC2, DDIT3, SIAH2, P4HB, CISD3, TSC22D3, MTOR, MAFG, RRM2, FZD7, ALDH3A2, DUSP1, VCP, KDM6B, DPEP1, PARP11, MTDH, PARP15, PARP10, KMT2D, KDM4A, ZFP36, IREB2, VDR, YY1AP1, VLDLR, G6PD, SLC2A1, FXN, GLS2, LONP1, MAP3K5, MLST8, SREBF2, ACO1, WWTR1, BRD3, PEX2, MTF1, RBMS1, PPP1R13L, AGPS, ABHD12, TYRO3, YTHDC2, HSF1, ATG4D, GABARAPL1, COX4I2, RPTOR, LPCAT3, KLHL24, NFE2L2, SLC7A11, MUC1, CDKN2A, KRAS, NUPR1, RELA, ISCU, SETD1B, VEGFA, NEDD4, SMAD7, OTUB1, ATG13, PARP3, GOT1, MAPK9, NFS1, GSK3B, PROM2, SLC11A2, LPIN1, BAP1, DECR1, RIPK1, PLA2G6, PARP1, BACH1, TMBIM4, BECN1, ARF6, HSPA5, CA9, ASAH2, CFL1, CYGB, ATF4, PRKCA, SMPD1, CBS, PARK7, SIRT3, PRR5, FAR1, DRD4, SIRT6, NCOA3, MAPK3, ELAVL1, KEAP1, PRKAA1, DAZAP1, CGAS, DDIT4, CEBPG, SLC7A5, CAPG, SAT1, CD82, MEF2C, LGMN, HIC1, GSTZ1, SLC25A28, TUBE1, LYRM1, BRPF1, BRD7, CISD2, NEDD4L, LIG3, KDM5C, ENPP2, FTL, FOXO4, ATG16L1, MIB2, NRAS, SLC40A1, PARP4, EPAS1, PHF21A, CREB1, ATG3, IDH1, ANO6, ASNS, SLC38A1, EZH2, MDM4, INTS2, PGRMC1, HSD17B11, NT5DC2, USP7, STK11, EGLN2, EIF2S1, SOCS1, GJA1, FADS2, PANX1, TLR4, OSBPL9, TBK1, CDC25A, METTL14, PARP2, JDP2, TSC1, HELLS, ADAMTS13, DLD, TRIM46, LAMP2, MAPK1, CHAC1, KLHDC3, SNX5, MDM2, DDR2, PPARD, ULK2, MYB, ATP5MC3, AR, PAQR3, RICTOR, GLRX5, STEAP3, FTH1, FANCD2, COPZ1, CREB5, NOX1, CYBB, WIPI1, RPL8, ECH1, TXN, MAPK8, TOR2A, POR, GCLC, BRD4, TGFB1, NDRG1, TFAP2A, AKT1S1, BRD2, TXNRD1, MAP3K14, CD44, PSAT1, ACADSB, CREB3, PEBP1, PIR, ZFP69B, MAP3K11, SMG9, MTCH1, PGD, PRKAA2, CHMP5, SLC39A7, ARRDC3, HCAR1, MAP1LC3A, TIMM9, NR5A2, OXSR1, MPC1, ATM, PCK2, AEBP2, SIRT2, RARRES2, HDDC3, PARP14, PEX12, LRRFIP1, FH, ULK1, NOX4, TGFBR1, CS, SP1, PTPN6, HSPB1, KDM5A, SLC3A2, MFN2, CTSB, SLC16A1, IL33, ABCC1, AURKA, TFRC, PTPN18, CAV1, SNX4, YAP1, CHMP1A, EMC2, BCAT2, SIRT1, DNAJB6, WIPI2, PDSS2, BID, SENP1, PLIN2, TFAM, SLC2A12, SELENOS, PARP9
Column: medi-104-e42168-s002.docx-0-gene

Genes (488): MS4A15, CXCL2, CDO1, PTPN18, SLC38A1, SESN2, BNIP3, GLRX5, HBA1, SLC7A11, GDF15, PARP14, DECR1, UBC, VDAC2, IDH2, LPIN1, AGPAT3, MARCHF5, SIRT1, IFNA16, PARP10, ABCC5, NR1D2, WIPI2, IFNA10, TGFB1, SREBF1, MIB1, AIFM2, LIFR, MICU1, SLC7A5, MFN2, FOXO4, CGAS, FABP4, BID, TP53, USP7, SP1, FLT3, TFR2, SETD1B, GCLC, TRIM21, MAP3K5, SRC, IFNA4, MTOR, LURAP1L, DLD, MAPKAP1, USP11, NEDD4L, TXNRD1, CHAC1, ISCU, PLA2G6, TMBIM4, DPEP1, FAR1, IREB2, CYB5R1, SELENOI, MAFG, AR, MT1G, SQSTM1, TAFAZZIN, ATM, IFNA2, CCDC6, BRD3, DRD4, HMGB1, GJA1, ACADSB, FZD7, NOX1, HDDC3, ACO1, PIEZO1, XBP1, PEBP1, FBXW7, GSK3B, PARP15, BMAL1, AQP3, ATP5MC3, AHCY, GSTZ1, ATG3, CS, SELENOS, BRPF1, PTPN6, PCK2, AKR1C2, LCE2C, FNDC5, HCAR1, FGF21, MAPK9, PARP11, ATG5, GPAT4, AGPS, PGD, NNMT, SMPD1, SNX4, WWTR1, PARP1, ECH1, KDM5C, CBR1, IFNA13, TMSB4X, CPEB1, TRIB3, ULK1, RGS4, ACOT1, VLDLR, SLC39A14, YAP1, DUOX1, FXN, SRXN1, ALOX15B, LYRM1, IL1B, MT3, LIG3, MYB, PPARD, PTGS2, MAP3K11, CD44, GALNT14, FTMT, ABHD12, PARP9, COPZ1, LAMP2, DHODH, NFE2L2, PEX3, AKR1C1, NR1D1, HIC1, GABARAPL1, EGR1, TERT, FTL, TUBE1, ARF6, ENPP2, PRR5, EMC2, TLR4, ATF3, IFNA1, ZEB1, ELOVL5, HSD17B11, MMD, SLC3A2, DUOX2, PTEN, HILPDA, NT5DC2, PEX10, NR5A2, NCOA4, HELLS, CFL1, ACVR1B, TF, CEBPG, TFAP2A, AQP8, KDM5A, ALOX5, PDSS2, GSTM1, PLIN2, NFS1, PHKG2, INTS2, ALDH3A2, SAT1, HSF1, PRDX6, SLC40A1, RICTOR, G6PD, ADAM23, AKT1S1, MTF1, DDIT4, CAV1, SNCA, YWHAE, SLC11A2, GPX2, ACSL3, GLS2, NF2, NUPR1, DUSP1, TYRO3, IFNA7, PLIN4, TFAM, CREB5, CD82, MAP1LC3A, KDM4A, IFNA17, PHF21A, MDM4, SMAD7, AMN, FANCD2, SNX5, LPCAT3, PPARG, STING1, SOX2, TGFBR1, ALOX15, KLF2, SLC2A14, PEX6, SLC2A3, KDM3B, SCD, HSPB1, NCF2, CARS1, ATP6V1G2, RPTOR, MEF2C, ATG13, ZFP36, CA9, HERPUD1, PARP16, HNF4A, CHMP1A, MAPK1, MIB2, CISD2, NR4A1, ATG7, ALOX12B, SMG9, PARP2, EZH2, CDKN2A, OTUB1, RPL8, ETV4, MGST1, CDCA3, CREB3, NEDD4, ANGPTL7, TSC1, KLHDC3, PEX2, HAVCR1, ADAMTS13, AKR1C3, PARP3, ARRDC3, METTL14, ASNS, STAT3, SENP1, BACH1, NDRG1, CHMP5, GOT1, TRIM26, NRAS, CBS, SLC25A28, SLC1A5, CDC25A, VCP, NOX5, QSOX1, GABARAPL2, MLST8, SIRT6, COX4I2, NCOA3, MAPK3, BAP1, NGB, DAZAP1, KIF20A, DDR2, PARP6, BRD7, VDR, PARP12, MTCH1, CYGB, SLC2A8, FADS1, GPT2, TRIM46, ATG16L1, PROM2, USP35, EPAS1, LONP1, NOX3, PAQR3, RB1, ELAVL1, RBMS1, BEX1, MTDH, DCAF7, DRD5, ENO3, SLC2A12, OSBPL9, IFNG, TTPA, CDKN1A, YTHDC2, KRAS, GRIA3, STMN1, TBK1, IFNA21, PRDX1, FTH1, PML, MAP3K14, NOX4, MDM2, MMP13, MPC1, BECN1, ATF4, STEAP3, TP63, ADIPOQ, MYCN, POM121L12, PARP4, SLC39A7, SLC2A1, CAMKK2, YY1AP1, RELA, HAMP, EGLN2, POR, ATG4D, PROK2, MIOX, PIR, JDP2, TXNIP, ACSL1, DDIT3, SIRT2, AEBP2, TFAP2C, CAPG, ASAH2, PANX1, BRDT, CISD3, BRD4, BRD2, TMSB4Y, PRKAA2, IDH1, SREBF2, NQO1, FURIN, CHP1, PDK4, TFRC, AQP5, GCH1, LRRFIP1, KLHL24, IFNA8, RRM2, PARK7, SIAH2, VEGFA, DPP4, ALOX12, CLTRN, IL33, DNAJB6, HIF1A, PRKAA1, KDM6B, JUN, P4HB, CP, CTSB, ALB, PANX2, HRAS, IFNA14, ZFP69B, RIPK1, TIMM9, PEX12, SCP2, BCAT2, CYBB, ANO6, MAPK14, IFNA5, SIRT3, PGRMC1, IDO1, PPARA, TXN, LCN2, TSC22D3, PARP8, SLC1A4, FADS2, ULK2, TRIB2, MUC1, ACSF2, SUV39H1, KEAP1, RARRES2, NOS2, TOR2A, MAPK8, IFNA6, STK11, MLLT1, ALOXE3, EIF2S1, IL6, OXSR1, SLC16A1, PPP1R13L, HMOX1, LGMN, SLC2A6, CIRBP, CISD1, CYP4F8, AURKA, GPX4, PIK3CA, EGFR, PEDS1, ACSL4, TIMP1, SRSF9, TNFAIP3, EIF2AK4, PRKCA, ZNF419, ABCC1, CHMP6, HSPA5, CDH1, FH, SOCS1, CREB1, ATF2, PSAT1, WIPI1, KMT2D, GABPB1
Column: medi-104-e42168-s003.xlsx-Sheet2-Supplementary_Table_S3_654ferroptosis-related_genes_found_in_FerrDb_V2_database

Paper: PMC12282832
